Source: Rummagene, which extracts columns of genes from supplementary tables. Genes are given as human symbols even where the study used another organism, and not in the table's order.

Genes (6): CXCL10, GOT2, HAVCR1, IGFBP7, LCN2, TIMP1
Column: 12967_2022_3302_MOESM1_ESM.docx-4-Unnamed_0
Caption: Of the **1**  Additional file 1: Table S1. Comparison of demographic and clinical characteristics and the levels of urinary biomarkers among non-AKI and AKI status in the derivation cohort. Table S2. Comparison of characteristics and the levels of urinary biomarkers between survivors and non-survivors in the derivation cohort. Table S3. Comparison of demographic and clinical characteristics and urinary biomarkers among patients with AKI status and/or death in the derivation cohort. Table S4. Association of urinary biomarkers with AKI stage 3 or death developed during the PICU stay in the derivation cohort. Table S5. Predictive characteristics of urinary biomarkers for AKI stage 3 or death in the derivation cohort. Table S6. Comparison of demographic and clinical characteristics between survivors and non-survivors in the validation cohort

Paper: PMC8867638
